Source: Rummagene, which extracts columns of genes from supplementary tables. Genes are given as human symbols even where the study used another organism, and not in the table's order.

Genes (13): XYLT2, ARAF, IRS1, GYS2, PPP1R3G, LARP1, LAMTOR1, PTEN, RPS6, PIK3C2A, TSC2, IRS2, PHKA2
Column: 41467_2025_59773_MOESM3_ESM.xlsx-5_Insulin_Sig_Phopho_Changes-Protein_Name

Paper: PMC12095689
